Source: Rummagene, which extracts columns of genes from supplementary tables. Genes are given as human symbols even where the study used another organism, and not in the table's order.

Genes (5): GAP43, GDI1, NRGN, YWHAE, YWHAZ
Column: 13024_2025_Article_899.nxml-Table_3-Genes

Genes (12): AP2B1, CHGA, CPLX2, GAP43, GDI1, NPTX1, NPTX2, NPTXR, NRGN, STX1B, STX7, VGF
Column: 13024_2025_899_MOESM3_ESM.xlsx-Meta_All_Aβ_Tau--CSF_biomarker; 13024_2025_899_MOESM3_ESM.xlsx-Meta_All_Aβ_Tau-CSF_biomarker; 13024_2025_899_MOESM3_ESM.xlsx-Meta_CN_Aβ_Tau--CSF_biomarker; 13024_2025_899_MOESM3_ESM.xlsx-Meta_CN_Aβ_Tau-CSF_biomarker; 13024_2025_899_MOESM3_ESM.xlsx-Meta_MCI_Aβ_Tau--CSF_biomarker; and 1 more

Genes (5): CPLX2, GAP43, GDI1, NPTX2, NRGN
Column: 13024_2025_899_MOESM7_ESM.xlsx-DDI_Aβ_Tau--CSF_biomarker; 13024_2025_899_MOESM7_ESM.xlsx-ADC_Aβ_Tau--CSF_biomarker; 13024_2025_899_MOESM7_ESM.xlsx-DDI_Aβ_Tau-CSF_biomarker; 13024_2025_899_MOESM7_ESM.xlsx-ADC_Aβ_Tau-CSF_biomarker; 13024_2025_899_MOESM7_ESM.xlsx-Meta_Aβ_Tau--CSF_biomarker; and 1 more

Paper: PMC12519626
